Source: Rummagene, which extracts columns of genes from supplementary tables. Genes are given as human symbols even where the study used another organism, and not in the table's order.

Genes (171): ABCA8 ACKR1 ADAMDEC1 AIM2 ALDH1A3 ALOX5 ANKRD22 ANKRD29 APOL3 ARHGAP25 BCL11B BIRC3 C14orf132 CA14 CCL19 CCL21 CCL5 CCL8 CCR7 CD19 CD2 CD247 CD38 CD3D CD3G CD52 CD6 CD69 CD7 CD79A CD84 CD86 CD8A CD96 CENPB CILP CLEC10A CMBL COL11A1 COL4A5 CPN1 CTBP1 CXCL10 CXCL13 CXCL9 CXCR6 CYBB CYP2J2 DCT DHRS9 DIPK1C DNAH2 DNASE1L3 DYNC1I1 EIF1AY ENTREP1 EPSTI1 ERAP2 EVI2B FABP7 FDCSP FGL2 FOXD1 GBP1 GBP2 GBP4 GBP5 GCH1 GIMAP4 GIMAP7 GJB2 GPR143 GZMA GZMB GZMK HAMP HLA-DOA HLA-DPA1 HLA-DQA1 HLA-DQB1 HLA-DRB3 HLA-DRB4 HSD11B1 ICOS IDO1 IFI44L IFNG IGSF6 IKZF1 IL13RA2 IL15 IL18RAP IL2RA IL2RB IL32 IL7R IRF8 IRX3 IRX6 JCHAIN JSRP1 KDM5D KIR2DL3 KLRB1 LAG3 LAX1 LCP1 LILRB2 LRP4 LTB LYN LYZ MAGEA10 MAGEC1 MAGEC2 MAPK4 MAPT MEGF10 MGST1 MMP12 MS4A6A NKX2-2 OLR1 P2RY13 PLA2G7 PLCL2 PLEK PLEKHB1 PMEL PTPN22 PVRIG PYHIN1 QPCT RAC2 RACK1 RERE RGS1 RND2 S100A8 SAMD3 SAMD9L SAMSN1 SERPINA5 SERPINF1 SLAMF1 SLAMF6 SLAMF8 SNRPD2 SOX2 SP140 STAT1 STAT4 TCN1 TENT5C TIMD4 TLR8 TMEM163 TNFRSF17 TNFRSF9 TNFSF10 TRAF3IP3 TSPAN10 TTYH1 TYRP1 UBD UCP2 UQCR11 VCAM1 XAF1 XYLT1 ZAP70
Column: 41746_2022_618_MOESM2_ESM.csv--GeneName
Caption: and six housekeeping genes. The full list of probes is presented in Supplementary Table **3**  Supplementary table 3

Paper: PMC9253123
